Gene lists read by software from the paper's tables and supplementary files (Rummagene). Names were converted to human gene symbols, whatever the organism studied; row order is not kept.

Genes (4): EXOSC2, EXOSC9, EXOSC10, EXOSC8
Column: pone.0235556.s002.csv--Unnamed_1; pone.0235556.s003.csv--p1
Caption: (CSV)  Click here for additional data file

Paper: PMC7332037
